Gene lists read by software from the paper's tables and supplementary files (Rummagene). Names were converted to human gene symbols, whatever the organism studied; row order is not kept.

Genes (12): GAPDH, SPP1, TPR, ACSL4, PTGS2, THRSP, NR1H4, ANLN, MAD2L1, CDKN3, SERPINE1, IDO2
Column: MCO2-5-e706-s001.docx-2-Protein_name

Paper: PMC11391271
